Paper: PMC10290069
Source: Rummagene, which extracts columns of genes from supplementary tables. Genes are given as human symbols even where the study used another organism, and not in the table's order.

Column: 41419_2023_5888_MOESM1_ESM.pdf-1-Snail
Caption: significantly higher in p18mt;Gata3+/− tumors than in p18mt tumors (Table 1, Figs. 1A, B, **S1**)  Table S1, Figure S1-S9
Genes (6): CDH1, FOS, FOSL1, GAPDH, GATA3, VIM
